Paper: PMC4555176
Source: Rummagene, which extracts columns of genes from supplementary tables. Genes are given as human symbols even where the study used another organism, and not in the table's order.

Column: srep13674.nxml--Gene_Symbol
Caption: previous results showed CD44 was regulated by MT1-MMP in mDC and promoted hypoxic mDC-mediated Th**2**  Relative expression of kinesin family members in mDCsKIF1BKIF2AKIF3AKIF3BKIF5B
Genes (5): KIF3A KIF2A KIF5B KIF1B KIF3B
